Paper: PMC4032794
Source: Rummagene, which extracts columns of genes from supplementary tables. Genes are given as human symbols even where the study used another organism, and not in the table's order.

Column: aging-06-264.nxml--Name
Caption: in oxidation-reduction (SEPX1, DHRS9, RDH5 and PIG3) and in oxidative stress response (HIF1A, SCARA3, DHCR**2**)  Name, functional role, dys-regulation and description of the dys-regulated genes validated by Q-RT-PCR analysisSEPX1DHRS9RDH5PIG3HIF1ASCARA3DHCR24DDIT3BCL2GPX3CTSKGPNMBLY96
Genes (12): BCL2 CTSK DDIT3 DHCR24 DHRS9 GPNMB GPX3 HIF1A LY96 MSRB1 RDH5 SCARA3
